Gene lists read by software from the paper's tables and supplementary files (Rummagene). Names were converted to human gene symbols, whatever the organism studied; row order is not kept.

Genes (13): CDKN2A DDR1 EGFR ERBB2 ERBB3 FGFR2 HMOX1 IKZF1 MYC NOS3 PDGFA SFN SMAD3
Column: 41598_2024_Article_83090.nxml-Table_4-Gene

Paper: PMC11696803
